Paper: PMC5566335 (part 3 of 3)
Source: Rummagene, which extracts columns of genes from supplementary tables. Genes are given as human symbols even where the study used another organism, and not in the table's order.

Column: 41598_2017_9286_MOESM4_ESM.xlsx-PP-MS_IRG_DEG-Symbol
Caption: CIS, 220 in RR-MS, 480 in PP-MS and 409 in SP-MS respectively (Supplementary Table **3**)  Supplementary table 3
Genes (459): CALCOCO2, ARB2A, DUSP3, SPTAN1, PLK3, DAPK1, TLR6, DOK2, MDC1, HNRNPD, TMEM243, INPP4A, ADK, EVI5, PIK3CD, ABCA1, RICTOR, CORO1A, HNRNPA0, ST3GAL2, GNLY, SCARB1, EZH1, CXCR4, TLK2, WWP1, DIAPH2, APOL3, RGCC, ETV6, PLEKHO1, PSMA3, PDZD8, DYRK4, CAT, S1PR4, STAT1, KLRK1, STK17B, MARCKSL1, DUSP4, TMEM63A, CSRNP1, PRKCE, FANCI, ACSL1, TLR5, TRIM56, ABCC3, TNFSF14, CUEDC1, NCF1, KIAA0040, SLC2A3, SAT1, BTG3, HLTF, SHISA5, ZSCAN9, HNMT, H4C5, TLR2, TMEM94, ARAP3, SOCS3, CD52, ADRB2, SNAPC4, CASP7, NUSAP1, POLRMT, CASP2, MANEA, CTRL, PSME1, NPAT, PDE3B, RPLP0, RALGDS, SERTAD3, SNX6, SLC25A22, NFATC3, ARHGAP25, TRIM5, PTPRO, RECQL, EBNA1BP2, ZNF200, ATXN1, LUC7L2, RAC2, PARP10, BLVRB, ELF4, PCNX1, RNF44, MLKL, IKZF3, ITGA2B, RPL13A, RHOQ, GLS, THRA, CCND2, TRIM32, ZNF467, ISOC1, IDS, ASAP2, PPP2R5C, CDKN2D, SNURF, HSPA1B, CYBB, GSTK1, CALM1, THBS1, ZNF614, UCP2, VEZF1, H4C14, KISS1R, S100A4, S100A9, MAN1C1, PRR5, PLCXD1, NPL, MAFB, SLC2A6, CYRIA, TUBB, ASGR1, RAB6A, SGSH, TRIAP1, CDK19, PTGS1, SCD, ATF5, BRF2, TDRD7, MRPS27, GBP5, PIAS4, ATP5F1B, UNG, BMP2K, TARP, TNS1, LTB4R, ST8SIA4, DPEP2, CITED2, MED12, JADE1, SETBP1, TM2D1, IFI6, SOD2, P2RY6, LPAR6, INTS7, AHNAK, CHAF1A, TRIM69, TSC2, C1orf56, NAMPT, SNAP23, CCR7, RAVER1, EHD4, NUDT1, ZBED1, MT2A, RPL4, TRPV4, H4C3, NPR2, GMPR, BCAP29, CD3E, ALDH9A1, KLF6, IMPA2, RAB20, GOLPH3L, HERC5, CLIC3, CYB5R1, ETS1, BOLA1, MICB, RDH11, STK3, VAMP1, NLRP3, RBM4B, FBXO6, ADM, HSPA1A, CRKL, FAM13A, VPS13B, OSBPL7, PHTF2, IFT122, CR2, DENND1A, PPA1, FDXR, PURA, ZAP70, NFE2, CAPN2, TTI2, RORA, SPART, AIP, USP15, SUGP1, DIDO1, VCPKMT, PRNP, PAXBP1, APBB1IP, SNCA, GZMA, NIBAN2, DENND2D, XPC, RNASET2, RGS12, RNMT, OSBPL1A, AP1G2, CDKN2C, EPHA3, LAIR1, API5, TRIP6, FOXO3, PPARD, CSTB, ATM, CTDSP2, ERF, UBE2G1, TRIB1, CD8B, NECTIN2, EIF3L, NCOA1, ADI1, TMEM259, NFIC, FASTK, APEX1, CX3CR1, GBP2, NRG1, FDPS, GPI, ING4, PSTPIP2, KIF1B, ADISSP, TSPO, PNPT1, PRPF3, GIMAP6, TAPBP, SCNN1A, CPEB3, GTF3C2, CTSL, TCF3, GLRX, SAMD4A, HCFC1, FPR1, BRD8, ITGAE, SPRY1, OPN3, LDHB, TRAF3IP3, ALCAM, CREB3L3, TENT5C, CSTF3, SIGLEC7, GOLGA3, MARCO, ARHGAP45, H4C8, MAF, AQP9, CALHM2, IL12RB1, RALBP1, MUC1, CBX7, LILRB3, GLG1, MLEC, DDR1, TRPM4, GNA15, TGFBR2, GTF2B, FAXDC2, SLC37A1, DXO, IL12RB2, ISYNA1, ZNFX1, RCE1, PABPC1, DDX23, MDK, ATRN, ACYP1, RNFT2, RGS1, TMEM106C, ULK2, CD36, PTK2, NUCB1, MAPK3, PGAP1, TXNRD2, TNFRSF1B, MYBPC3, RPL7, RBMS1, HBD, KAT8, DBI, CDK5, DUT, RGL1, EIF4B, TMEM109, SPATA2L, DAP3, NT5C2, HLA-DPA1, IVNS1ABP, IRAK3, SH2B1, PSMB10, BCL6, CD74, SYNGR1, SLC30A1, EPHX2, CDKN1A, CD69, ALDH4A1, CTDSPL, HLA-F, NINJ2, DDB2, STAM, SLC2A8, ETV7, THAP11, SCAMP1, MRPL40, RASA1, FCGR1A, CHSY1, SEPTIN4, TBC1D2, IL15, SNRPN, BTN3A3, RFX5, MRPL34, TCP11L1, GIMAP2, FAM131A, DNASE2, PLAC8, PPP1R10, DSC2, GABARAPL1, SLC7A5, ROM1, SLC36A1, SVIL, RELA, SNX25, RAB5B, AVPI1, MAP3K5, TMEM135, E2F5, CPD, CAMSAP1, SHMT2, LY9, GSDMD, SIRT4, SIGIRR, ZNF202, ALDH5A1, THBS3, GIMAP5, NACC2, RPS20, SPATA7, RPL22, ZNF358, KLRC1, ITGB5, SLFN5, BTN3A1, PDLIM7, TOP1MT, KLHL21, BCS1L, PLAAT4, NAA16, DBP, ARRB1, PTPRCAP, LAMP1, TMEM62, MMP25, SRPK2, CREB3L2, RTN3, FCMR, SLC38A6, SRF, LFNG, ANGEL2, ST6GAL1, EEF1B2, TOP6BL, BST2, RPL10A, RPL15, CERK, PLAA, TREM1, RGS14, SAMSN1, GPR18, MVB12A, RCN1, ARMC7, GMDS, SIPA1L2

Column: 41598_2017_9286_MOESM4_ESM.xlsx-SP-MS_IRG_DEG-Symbol
Caption: CIS, 220 in RR-MS, 480 in PP-MS and 409 in SP-MS respectively (Supplementary Table **3**)  Supplementary table 3
Genes (397): NMI, TRIAP1, PLEKHO1, TCF3, CD3E, HLTF, CR2, H4C12, CMTM4, TAP1, RELA, GLRX, SCD, RGS10, NHERF1, EHD4, SLC25A28, DCLRE1C, FASTK, EEF1B2, SLC2A8, TGFBR2, ETV6, TRIM32, CAT, ASGR1, OPN3, MVB12A, EZH1, MAX, DXO, TMEM106C, TTC3, NAA35, AP3S2, NFIB, FOXJ2, NEBL, TCF4, PAM, FANCI, ZNF3, GTF3C2, FAM13A, NAA16, GLG1, UNC93B1, MOB3C, NCAPD3, RPL3, FOXO3, BLNK, MNT, IDUA, NEMP1, PTK2, UCP2, TOP6BL, TMEM131L, PTK2B, THRA, PRR5, SHISA5, NAB1, CALCOCO2, ZFP36, EIF4B, SOCS3, PABPC1, PLEK, OAT, SCARB1, ABCB8, API5, PLAA, CALM1, PURA, RAE1, CAPN2, PLXND1, PARP4, TRIM56, RUNX3, EML2, SAR1B, GRK5, HAGH, BRD4, CALM3, TLR5, PVR, SLC2A3, APBB1IP, TP53, GPD1L, GMDS, OSBPL1A, RHOC, ZNFX1, HIRIP3, H2AJ, TMEM94, GART, FDPS, TRIM69, PSMB10, CASP2, CPD, FAM131A, PIAS4, NRBF2, NT5E, S1PR4, MXI1, MLKL, PCNX1, ALDH5A1, CALML4, ADK, NIBAN2, CD52, CDK5, MUC1, MCOLN2, IFT122, RARA, MLEC, VGLL4, IL12RB1, ZMYND10, RIPK1, TRIM8, SLC7A5, CBL, STAP1, PPARD, NFIC, TOX, AGAP3, GFOD2, MANEA, NINJ2, MZF1, RBM43, TRAF3IP3, CD9, IRF2, TMEM243, IPO9, TREM1, LETMD1, TENT5C, LGMN, ARRB1, DHTKD1, TXNRD2, TUBB, CAMSAP1, CDK19, MRPS27, RNASET2, ITGA2B, ELOVL5, XPC, MDK, MAPK3, TAF5, CCR7, AP1G2, HMOX1, RAPGEF1, ST3GAL2, TNNC2, C1QB, TMEM259, GMFG, RALGDS, ITPR1, COPA, SPATA7, C1orf56, GPI, SSBP2, NCF1, GOLPH3L, ATF5, PPP2R3A, CHST2, SEPTIN4, BMPR2, PDE3B, SIRT4, IL7R, CSTF3, CREB1, RORA, ERCC2, APEX1, EIF3L, MICB, SRF, NBL1, FAM3C, ENOSF1, PLAC8, EPHA3, HOXB6, IDS, UGCG, ISOC1, RNF19B, FDXR, TAL1, PIN4, CHAF1B, GOLGA3, E2F5, BAD, CPT1A, DYNC2LI1, HNMT, CD22, JADE1, MAP4K4, CERS6, ZNF444, TLR6, GMPR, S100A8, SYNJ2, SLC35E3, AK1, GBP5, MAN1C1, HNRNPUL1, CREBRF, KCTD17, IFT20, CBX1, DUSP4, KAT8, HOXB2, IL12RB2, INPP4A, BBS4, AP1B1, RPL22, CTSL, PTGS1, DNASE2, ZBTB18, NLRP3, IRAK3, KATNB1, TRPV4, HNRNPD, CD74, HBD, HOMER3, LTB4R, PPP2R2A, STOM, TMEM63A, IQCC, SPATA2L, MACROH2A1, P2RX5, ING4, GPR18, VPS45, TCF12, AQP9, NPC2, RBMX, CDKN2D, RECK, BST2, RPL10A, NDRG1, ADM, PSMA3, USP6, ZBP1, SATB1, MMP25, LY9, SLC25A22, ZNF428, FAM76A, PLCXD1, FBXL15, NRIP1, RNF113A, ARIH2, HMGCS1, NR1D2, RPL15, HNRNPU, CALM2, FCMR, MAF, MPP1, TAOK2, RFX5, MXD1, BACH1, RAB32, CSRNP1, SERTAD3, TAPBP, GNA15, GADD45B, PPP1R10, TNFRSF1B, UBA7, PIM1, STIM1, GIMAP2, WDR91, HERC3, NCOR2, VAMP1, CD86, GM2A, TJP2, CYB5R1, ICA1, SSB, SH2B3, PAXBP1, TNS1, ATM, PRPF3, BRWD1, ZNF358, KIAA0040, NACC2, PARP10, THBS1, GABARAPL1, DEF6, BRD8, ARB2A, KIF1B, CDKN1A, DENND4C, TRIM22, CEP68, HLA-B, NRG1, DYRK2, ARHGAP45, ST6GAL1, OSBPL7, GSDMD, RNF19A, CTDSPL, CILK1, KISS1R, PNISR, MARCKSL1, CPNE3, SH2B1, GAK, SLC2A6, IRF1, RBL2, CCNT1, SGSH, CSDE1, RRP1B, ASNS, CDS2, HLA-DOA, LAMP1, AHNAK, HLA-DMA, BLVRB, NFE2, ZNF467, HACD3, MED16, SLC35D2, ALG13, IGF1R, ZHX3, EBP, ASCC3, LDHB, TOMM40, SELL, CTRL, TSEN2, RGS1, DBP, NAP1L1, CHSY1

Column: 41598_2017_9286_MOESM4_ESM.xlsx-RR-MS_IRG_DEG-Symbol
Caption: CIS, 220 in RR-MS, 480 in PP-MS and 409 in SP-MS respectively (Supplementary Table **3**)  Supplementary table 3
Genes (211): MICB, SQOR, BLVRA, ARRB1, CCNT1, RNF44, ENTPD1, CHP1, PLAUR, DHTKD1, PABIR3, CCNDBP1, SIGIRR, NEMP1, RMC1, NAMPT, TRPM4, DDR1, KCTD12, CNTNAP2, PPARD, TTC3, RAB32, CHST15, NPR2, TSC2, DAP3, CDC42SE2, HAGH, TRIM38, ZBTB18, RNF115, RFX5, ZNF467, CALM1, NACC2, CPT1A, RNASE4, CDKN2D, LPAR1, PLCXD1, VAMP1, CXCL1, NUP210, CYP27A1, SLC19A1, GNA15, MDC1, LILRB3, ENOSF1, NFE2, IFFO1, MAF, SYNJ2, SIRPB1, AP3S2, CDC42EP4, SLC20A1, EPHA3, GCH1, CBX7, TSPO, CYBB, GLIPR1, TRIM56, NFIC, FAM13A, CR2, AP3D1, TAPBPL, TNFRSF1B, APBB1IP, HNMT, FCMR, TLR6, SCAMP1, TTLL3, RPL10A, RAE1, RHBDD3, SKP2, RNASE6, XPC, EDN1, SOD2, AKAP7, KCTD17, PAPSS2, GPI, ASGR1, HK2, KIF1B, ATM, ADM, NIBAN2, PARP2, APLP2, MTF2, MAN2A2, DNASE2, ST3GAL2, WDR91, BLVRB, SCD, TKT, NINJ2, LILRA3, RTN3, SCYL3, PURA, IMPA2, THEMIS2, CPD, IGF1R, ST3GAL5, MXD1, CAPN2, SORT1, ARHGAP25, DENND1A, CD14, SIRT4, COP1, SMCO4, HERC2, ETS2, GOLGA3, HMOX1, JPT1, BTRC, ST6GAL1, CRISPLD2, SPATA7, CD22, OSBPL7, TRIM8, SASH1, AP1G2, RAB20, FPR1, CYRIA, NPL, TCF3, FCN1, GOLGA8A, SAMHD1, ADARB1, TSEN2, TMEM63A, LILRA2, TIPARP, ANKFY1, S100A9, GTF3C2, NLRP3, TBC1D2, CMTM4, AHNAK, SLC25A22, PFKP, MDK, SSBP2, AQP9, IRAK3, LY9, KAT8, ARPC4, MBD4, FOSL2, CHKB, ZNF358, S100A4, SLC30A1, PRKAR2A, DGKD, MMP25, NRG1, IFT20, DENND2D, MCM2, RIPK2, HLTF, BRD8, CASP1, PPFIBP2, HLA-DOA, S100A8, LDLRAP1, S100A12, C17orf75, GM2A, ALDH5A1, ZNF23, SKAP2, PLIN2, ILF3, CSDE1, TRAF3IP3, GK, CD86, PRPF3, SERTAD3, RRP1B, E2F5, ANG, TOP1, SLC2A6, PAK1, ETV6, FAM131A, BRI3BP

Column: 41598_2017_9286_MOESM4_ESM.xlsx-100_IRG_DEG_in_Affy-Symbol
Caption: CIS, 220 in RR-MS, 480 in PP-MS and 409 in SP-MS respectively (Supplementary Table **3**)  Supplementary table 3
Genes (97): ILF3, MBD4, FAM13A, PRKAR2A, HMOX1, RAB32, MAF, KCTD17, KAT8, TKT, MTF2, CRISPLD2, PPARD, NRG1, PAK1, GM2A, TRAF3IP3, HNMT, GCH1, NINJ2, CHP1, BLVRA, RMC1, DGKD, CASP1, RTN3, ARRB1, DAP3, SASH1, HAGH, GOLGA8A, ENTPD1, SYNJ2, TSPO, SLC20A1, RNASE6, ASGR1, FCN1, CAPN2, ARPC4, CSDE1, DNASE2, MICB, CPD, BLVRB, SLC19A1, S100A4, KCTD12, PRPF3, RNF115, APLP2, CHST15, SAMHD1, LILRB3, PLCXD1, SMCO4, TAPBPL, NFIC, CDC42SE2, TRIM8, MAN2A2, CYP27A1, LILRA2, LILRA3, IMPA2, SORT1, CD14, S100A9, IRAK3, CD86, NACC2, CPT1A, APBB1IP, ZNF467, CYBB, CCNDBP1, BRI3BP, VAMP1, ST3GAL2, SKAP2, SQOR, GPI, COP1, S100A12, SSBP2, JPT1, IFT20, ETV6, GLIPR1, S100A8, SCAMP1, NPL, CCNT1, AHNAK, TTC3, DENND1A, TRIM38
